Gene lists read by software from the paper's tables and supplementary files (Rummagene). Names were converted to human gene symbols, whatever the organism studied; row order is not kept.

Genes (363): ABCC10, ABL1, ABT1, ACKR3, ACTR3B, ADAMTSL1, ADARB1, ADGRD2, ADGRL2, ADGRL4, ADGRV1, ADRA1B, ADRA2A, AGBL4, AGR3, AK4, AKAP19, ALDH1A2, ALDH7A1, AMY1C, ANKH, ANKRD30BL, ANKRD60, ARMH4, ATOH8, ATP10B, ATP2B1, ATP2B2, ATP6V1E1, ATP9A, ATXN1, BANP, BASP1, BCAM, BCAT1, BCL11A, BCL2L10, BMP6, BNIP5, BOD1, BRINP1, BRINP3, C12orf75, C16orf95, C1orf216, C1orf94, C9orf57, CAB39L, CADPS, CALHM4, CAMK1G, CAP2, CCNH, CD109, CD53, CD70, CD83, CDC40, CDH11, CDH4, CDH6, CDH7, CDK14, CFAP20DC, CHST8, CLDN11, CLINT1, CNR2, COL23A1, COMMD10, CPEB2, CPED1, CPS1, CRB1, CREB5, CROCC, CSPP1, CYYR1, DCHS2, DDHD1, DDI2, DDX23, DIPK2A, DKK2, DLC1, DNAAF10, DNAH17, DNER, DNTT, DOCK2, DRD1, DUSP26, DYNC1I1, EEF2KMT, EMC10, EN1, ENTREP2, EPB41L4A, ERCC6L2, ESRRG, ETV1, EVL, EYS, F2RL1, FAM181B, FAM209B, FERD3L, FGF12, FLRT2, FOXD2, FOXG1, FOXN3, FOXP1, FRMD3, FRMPD4, FSTL4, FSTL5, GABRG3, GAS2, GCFC2, GFRA3, GHR, GLT8D2, GRB14, GRM8, H1-7, HACE1, HAND2, HAS2, HCRTR2, HEBP2, HECW2, HFM1, HIBCH, HM13, HNRNPA0, HPSE2, HS3ST2, HS3ST3A1, HS3ST4, HS6ST1, HTR3B, HTR5A, HTT, IGSF21, IL16, IL17RD, IPO5, IRX6, ITGB3, KCNIP1, KCNS1, KCNS3, KCNT2, KIF26B, KIFC3, KIT, KLF5, KLHL21, KLHL29, KLHL31, KMT2E, LEMD3, LMOD2, LPGAT1, LRRIQ3, LSAMP, LSM4, LUZP2, LY86, LYZL2, MAD2L1, MALRD1, MAN2B2, MAP2K6, MDFIC, ME1, MED11, METTL15, METTL25, MID1, MLLT3, MN1, MOGAT1, MRPL39, MSH6, MSR1, MTUS2, MYBL2, MYC, MYO1F, MYRIP, MYT1L, NDUFS6, NEBL, NFAT5, NFKBIZ, NIPAL1, NPSR1, NR0B1, NRDC, NUP62CL, OLFM4, OR11H12, OR2B11, OR9G4, ORC5, OSMR, OTUD1, PAM, PARD3B, PCBD2, PCDH18, PDCL3, PDE3A, PDZD2, PEX14, PGM2L1, PHACTR3, PHACTR4, PHKG2, PIK3R5, PKP2, PLCXD3, PLXNA4, POM121L12, POU3F1, POU3F2, PPFIA1, PRKCA, PRKCE, PRKG1, PRLR, PRORP, PRPF40A, PSD3, PTPN23, PTPRT, PUS10, PXT1, PYDC2, QRFPR, QSOX1, RABEPK, RAD51AP2, RAP2A, REEP3, RHPN1, RNF213, ROCK2, RPA3, RPF2, RPS24, RPS6KA3, RPS6KA4, RTEL1, RUNX1, RUNX2, RYBP, SCAF4, SCML4, SCUBE3, SEMA3D, SERPINB12, SESTD1, SGK1, SH3BP4, SH3TC2, SHCBP1, SHOX2, SIAH1, SIK3, SKA3, SLC1A3, SLC20A2, SLC2A1, SLC2A2, SLC30A6, SLC4A10, SLC4A3, SLC4A4, SLC6A9, SLCO3A1, SMPDL3B, SMURF1, SNX16, SOX4, SP3, SP4, SPATA16, SPIDR, SPIN4, SPRY1, SPRY2, ST7L, STAU2, STK10, STK31, STMN2, SUCLG1, SUCNR1, SULF2, SUPT3H, TAFA2, TARS3, TDG, TEAD1, TENT5A, TERF2IP, TFAP2C, THADA, TIMD4, TLE1, TLE3, TMCO5A, TMEM178B, TMEM38B, TMEM64, TMPRSS15, TNFSF13B, TNS1, TOGARAM2, TRANK1, TRAPPC11, TRAPPC3L, TRAPPC9, TRIM2, TRPS1, TSN, TSPAN11, TUBA1C, TUSC3, TUT7, UBE2E3, UBE2V2, UFM1, UGT2B4, UMAD1, UNC45B, UQCRFS1, USP24, USP34, VWA5B1, WASF2, WDPCP, WFDC2, WWOX, XRCC4, ZBTB20, ZEB2, ZFAND5, ZFAND6, ZNF197, ZNF217, ZNF25, ZNF33B, ZNF341, ZNF385D, ZNF496, ZNF532, ZNF577, ZNRF1, ZPLD1
Column: MOL2-12-1153-s001.xlsx-snail_minus_dup1_all-ENSG00000196581
Caption: of roughly 80% in both input and immunoprecipitated chromatin DNA samples (Fig. 2A, Table **S1**)  Table S1. An Excel file including primary data from the ChIP‐Seq analysis.This file tabulates in an organized manner the raw data deposited in Array Express under accession number E‐MTAB‐5242. The data are organized as: chromosome number, peak start, peak end, MACS, peak score, gene start, gene end, gene name, transcribed strand and distance from the gene start  Click here for additional data file

Genes (369): ABCC10, ABL1, ABT1, ACKR3, ACTR3B, ADAMTSL1, ADARB1, ADGRD2, ADGRL2, ADGRL4, ADGRV1, ADRA1B, ADRA2A, AGBL1, AGBL4, AGR3, AK4, AKAP19, ALDH1A2, ALDH7A1, AMY1C, ANKH, ANKRD30BL, ANKRD60, ARMH4, ATOH8, ATP10B, ATP2B1, ATP2B2, ATP6V1E1, ATP9A, ATXN1, BANP, BASP1, BCAM, BCAT1, BCL11A, BCL2L10, BMP6, BNIP5, BOD1, BRINP1, BRINP3, C12orf75, C16orf95, C1orf216, C1orf94, C9orf57, CAB39L, CADPS, CALHM4, CAMK1G, CAP2, CCNH, CD109, CD53, CD70, CD83, CDC40, CDH11, CDH4, CDH6, CDH7, CDK14, CFAP20DC, CHST8, CLDN11, CLINT1, CNR2, COL23A1, COMMD10, CPEB2, CPED1, CPS1, CRB1, CREB5, CROCC, CSPP1, CYYR1, DCHS2, DDHD1, DDI2, DDX23, DIPK2A, DKK2, DLC1, DNAAF10, DNAH17, DNER, DNTT, DOCK2, DRD1, DUSP26, DYNC1I1, EEF2KMT, EMC10, EN1, ENTREP2, EPB41L4A, ERCC6L2, ESRRG, ETV1, EVL, EYS, F2RL1, FAM181B, FAM209B, FERD3L, FGF12, FLRT2, FOXD2, FOXG1, FOXN3, FOXP1, FRMD3, FRMPD4, FSTL4, FSTL5, GABRG3, GAS2, GCFC2, GFRA3, GHR, GLT8D2, GRB14, GRM8, H1-7, HACE1, HAND2, HAS2, HCRTR2, HEBP2, HECW2, HFM1, HIBCH, HM13, HNRNPA0, HPSE2, HS3ST2, HS3ST3A1, HS3ST4, HS6ST1, HTR3B, HTR5A, HTT, IGSF21, IL16, IL17RD, IPO5, IRX6, ITGB3, KCNIP1, KCNS1, KCNS3, KCNT2, KIF26B, KIFC3, KIT, KLF5, KLHL21, KLHL29, KLHL31, KMT2E, LEMD3, LMOD2, LPGAT1, LRRIQ3, LSAMP, LSM4, LUZP2, LY86, LYZL2, MAD2L1, MALRD1, MAN2B2, MAP2K6, MDFIC, ME1, MED11, METTL15, METTL25, MID1, MLLT3, MN1, MOGAT1, MRPL39, MSH6, MSR1, MTUS2, MYBL2, MYC, MYO1F, MYRIP, MYT1L, NDUFS6, NEBL, NFAT5, NFKBIZ, NIPAL1, NPSR1, NR0B1, NRDC, NUP62CL, OLFM4, OR11H12, OR2B11, OR9G4, ORC5, OSMR, OTUD1, PAM, PARD3B, PCBD2, PCDH18, PDCL3, PDE3A, PDZD2, PEX14, PGM2L1, PHACTR3, PHACTR4, PHKG2, PIK3R5, PKP2, PLCXD3, PLEKHG7, PLXNA4, POM121L12, POU3F1, POU3F2, PPFIA1, PRKCA, PRKCE, PRKG1, PRLR, PRORP, PRPF40A, PSD3, PTPN23, PTPRT, PUS10, PXT1, PYDC2, QRFPR, QSOX1, RABEPK, RAD51AP2, RAP2A, REEP3, RHPN1, RNF213, ROCK2, RPA3, RPF2, RPS24, RPS6KA3, RPS6KA4, RTEL1, RUNX1, RUNX2, RYBP, SCAF4, SCML4, SCUBE3, SEMA3D, SERPINB12, SESTD1, SGK1, SH3BP4, SH3TC2, SHCBP1, SHOX2, SIAH1, SIK3, SKA3, SLC1A3, SLC20A2, SLC2A1, SLC2A2, SLC30A6, SLC4A10, SLC4A3, SLC4A4, SLC6A9, SLCO3A1, SMPDL3B, SMURF1, SNX16, SOX4, SP3, SP4, SPATA16, SPATS1, SPIDR, SPIN4, SPRY1, SPRY2, ST7L, STAU2, STK10, STK31, STMN2, SUCLG1, SUCNR1, SULF2, SUPT3H, TAFA2, TARS3, TDG, TEAD1, TENT5A, TERF2IP, TFAP2C, THADA, TIMD4, TLE1, TLE3, TMCO5A, TMEM178B, TMEM38B, TMEM64, TMPRSS15, TNFSF13B, TNS1, TOGARAM2, TPTE, TRANK1, TRAPPC11, TRAPPC3L, TRAPPC9, TRIM2, TRPS1, TSN, TSPAN11, TUBA1C, TUBGCP5, TUSC3, TUT7, UBE2E3, UBE2V2, UFM1, UGT2B4, UMAD1, UNC45B, UQCRFS1, USP24, USP34, VWA5B1, WASF2, WDPCP, WFDC2, WWOX, XRCC4, ZBTB20, ZEB2, ZFAND5, ZFAND6, ZNF197, ZNF217, ZNF25, ZNF33B, ZNF341, ZNF385D, ZNF496, ZNF532, ZNF577, ZNF727, ZNRF1, ZPLD1
Column: MOL2-12-1153-s001.xlsx-snail_minus_dup1_all-AJAP1

Paper: PMC6026864
